Paper: PMC6325123
Gene lists read by software from the paper's tables and supplementary files (Rummagene). Names were converted to human gene symbols, whatever the organism studied; row order is not kept.

Column: 41439_2018_Article_33.nxml--Gene
Caption: variants associated with common diseases without any prior information about gene functions47. As of **2**  GWASs of narcolepsy type 1 (NT1)TNFSF4CCR1/CCR3TCRBZNF365TCRACTSHP2RY11IL10RB-IFNAR1CPT1B
Genes (7): CPT1B CTSH P2RY11 TNFSF4 TRA TRB ZNF365
